Source: Rummagene, which extracts columns of genes from supplementary tables. Genes are given as human symbols even where the study used another organism, and not in the table's order.

Genes (65): ACADSB ACSL1 ADAMTS5 ADRB2 ANGPTL2 ANXA2 AOC3 AR BCAT2 C3 CAVIN1 CDO1 CEBPB CFD CIDEA CITED1 COL6A2 CPPED1 CPXM1 CREB3L1 CYP1B1 CYP27A1 DPT EBF2 EGFR EPSTI1 ESM1 FABP4 FGF10 FGF7 FZD4 HOXC9 HSD11B1L KLF6 LOX LPIN1 LRP1 METRN MMP2 MPZL1 MT2A MYO1C NQO1 P2RX5 PDGFA PIKFYVE PLIN1 PNPLA2 POSTN PPARG PPARGC1A PTGES2 RARRES2 SCARA5 SERPINF1 SLC1A5 SOCS1 STAT6 TCF7L1 TFE3 TMEM26 TRIP10 TSPO XDH ZNF423
Column: 41538_2025_Article_616.nxml-Table_1-Unnamed_0

Genes (17): ALDOA BCO2 CD2BP2 COPZ2 DES FMO5 MRPL16 NCAPH NDUFB4 NUMBL PCDHGA3 PHC2 PLXNA1 SDC4 SLC2A13 TTR UBE2D3
Column: 41538_2025_Article_616.nxml-Table_2-Gene_name

Paper: PMC12647845
